Paper: PMC5432227
Source: Rummagene, which extracts columns of genes from supplementary tables. Genes are given as human symbols even where the study used another organism, and not in the table's order.

Column: oncotarget-08-25928-s001.xlsx-Sheet1-Unnamed_1
Caption: pathway scores (derived from per gene z-scores normalized to cancer mean and standard deviation, **Supplementary Table 2**)
Genes (258): SLC44A4 GCH1 ACAD9 CPT1B NDUFC2 CHPT1 COX10 ACADVL CHDH PFKFB2 HADHB MTHFD2L SREBF2 ACADS GOT2 IDH3G NDUFA12 COX7A2L IDH1 RPIA CPT2 COX14 PDHB COXFA4 LDHA LDLR NDUFAF4 HADH ACSL3 PLD1 SLC27A5 PCK2 ATIC NDUFB7 LYPLA1 NDUFA6 HMGCS1 FASN PKM COX11 PMVK CYB5B PGK1 ACSS3 ACADL NDUFB5 COX5B SDHB ALDH1L1 COX4I1 PC ACAT2 ACSBG1 OGDHL HMGCS2 SUCLG1 ATP5MC1 COX20 ACAA1 UQCRC1 SHMT2 MVK INSIG2 ATP5F1A ALPP NDUFB4 NDUFS3 PFKL ACSL5 NDUFAF1 COX6B1 NDUFA10 PLD2 SDHA COX16 SLC27A2 COX17 ATP5PD CPT1A DMAC2 NDUFV3 NDUFB8 ACACB FBP1 DMAC2L PRODH HK1 IDI1 FADS2 NDUFS2 NDUFA13 COXFA4L2 SCD5 IDH2 EHHADH ALDH18A1 ALDOA ENO3 COX7B GART SLC27A4 ALDH4A1 CYB5A TKT FDPS GPI PYCR2 PDK1 HK2 ALPI MTR COX19 NDUFV2 IDH3A LSS SUCLA2 NDUFAF2 PLA2G7 GLUD2 H6PD DHFR HADHA TPI1 PFKFB4 DLAT ACAT1 COX6A1 OAT ATP5F1C ACADSB QDPR ATP5MC3 COX5A FADS1 NDUFB1 TYMS PGLS PGD PCYT1A PTS FPGS MDH1 OXCT2 ACO1 ACSL4 ACSL1 DBI SLC27A3 ACAD8 FTCD SUCLG2 NDUFA11 ACSS1 ACAD10 PSPH NDUFAF6 GDPD1 CYP51A1 MTHFR PYCR3 ATP5F1D COX15 ATP5PB COX8A IDH3B LDHB NDUFB3 HSD17B4 OGDH DLST SLC44A1 CHKA G6PC3 GLDC INSIG1 MGLL ADPGK PSAT1 CS ATP5F1B GGH ALDOC NDUFS7 SLC27A6 COX7C COX7A2 ALPG NDUFA2 ENO1 NDUFAB1 SHMT1 MTHFS CPT1C HK3 DLD GLUL MDH1B SDHD GCK EBP SPR NDUFB6 GLUD1 ALDOB GGPS1 LBR SREBF1 PHGDH ACSS2 ENO2 PFKFB3 PGAM5 PYCR1 GLS OXCT1 GLS2 SLC27A1 LYPLA2 HMGCR COX4I2 FH BDH1 TM7SF2 ALPL UQCRC2 ATP5F1E BDH2 PFKM MTFMT MDH2 NDUFAF7 ACAD11 ACAA2 ACLY HMGCL MVD PDHA1 ECHS1 PGAM1 ACO2 NDUFA5 SDHC PEMT COX7A1 AMT GOT1 COX18 MTHFD2 NDUFA3 NDUFA1 FDFT1 RPE TALDO1 MTHFD1L ACADM GAPDH ACSL6 MTHFD1
